Paper: PMC6802660
Gene lists read by software from the paper's tables and supplementary files (Rummagene). Names were converted to human gene symbols, whatever the organism studied; row order is not kept.

Column: 12276_2019_Article_289.nxml--Unnamed_0
Caption: PCR System (Applied Biosystems). The primers used in this study are reported in Table **1**  List of primers used in this studyGAPDHPRDM16DIO2UCP1PPARγv1PPARγv2ADIPOQLEPSLC4A
Genes (6): UCP1 PRDM16 GAPDH LEP ADIPOQ DIO2
